Source: Rummagene, which extracts columns of genes from supplementary tables. Genes are given as human symbols even where the study used another organism, and not in the table's order.

Genes (705): GPC3, POT1, CA4, ZNF19, ASXL2, LZTR1, ISX, LPP, PPARG, GMPS, KL, ATR, CDK4, MAP3K1, F3, CSF1R, POLQ, AR, OLIG2, NF1, REL, C7, PF4, NCOA4, FGFR4, BCL6, DDX3X, AFF4, ZBTB1, PTPN13, FAT4, KMT2D, FUBP1, CCDC6, EPAS1, SMARCB1, CHD2, CSF3, NRG1, CDK6, THRA, BCL11A, EGFR, HOXC13, WT1, CCNB1IP1, ERCC4, STRN, GK, KDM5A, NUTM1, SKI, SSX1, MRTFA, HLA-A, MET, PTPN6, A1CF, HOOK3, WWP2, ZNF3, RARA, RECQL, PIK3CA, TENT5C, PC, NFE2L2, SS18, SEPTIN6, ETV6, BRCA2, HRAS, GNAS, SPECC1, EPHA7, CDKN2A, FOXO4, CREB3L1, IL21R, SND1, HOXD13, ITGAV, BARD1, RECQL4, PHOX2B, NFIB, BIRC6, ATRX, TAL1, DCTN1, BRD4, TCF12, LASP1, NAB2, PLCG1, CSF3R, JAK1, POU5F1, GNAQ, FAM131B, HNRNPA2B1, HEY1, LCP1, MN1, HSP90AB1, TFRC, HOXC11, SI, CDH17, ARID1A, DNMT3A, CD74, FBL, F12, SUFU, FANCG, MNX1, CUL3, ZNF331, SEPTIN5, ID1, BCL2L12, NPM1, BIRC3, OXR1, BRIP1, RPN1, TLX3, NTRK3, HIF1A, CUX1, TRIM33, CREBBP, ARHGEF1, KIAA1549, ERCC3, ABL1, RIN2, FHIT, KLF6, MAP2K2, NSD2, ARHGAP5, FIBP, TCF7, WNK2, CP, PAX7, ARAF, PTPRT, BCL9, ATP2B3, RALGDS, LHFPL6, PRKAR1A, PARG, CDK12, CBL, COA1, CTNNA2, CCND1, ERC1, NBEA, CTNND2, SMAD4, ATP1A1, TSC2, CNTNAP2, CTCF, CNBP, CYSLTR2, PPFIBP1, MUC16, CHD7, CA2, TSHR, NCOR2, ITK, ELK4, CTNND1, STAT6, ELL, MED12, CHEK2, ECT2L, NOTCH2, RHO, PDE4DIP, WDCP, COX6C, PAX5, MYB, SEPTIN9, JAK3, NSD1, HLF, DNAJB1, PTPN1, SFPQ, RAD51B, MDM4, MECOM, AFF1, NUP98, PDGFB, CAMTA1, TBXT, CREB1, F2, TNFRSF14, PABPC1, GAS7, PALB2, ERBB4, ZBTB16, TBL1X, UTY, CREB3, CCNE1, ALK, TH, PTPRC, FAH, FLCN, THRAP3, FGFR1, TNN, MYCN, TCF3, SP9, TK1, ZCCHC8, SMC1A, CREB3L2, SH2B3, SLC45A3, RANBP2, FAM47C, BCORL1, SDC4, BAP1, PAX3, RABEP1, PREX2, IDH2, RCE1, SMARCE1, C3, TNK1, ZNRF3, LIFR, SP1, KDR, CR1, BRCA1, CRLF2, FANCC, IL7R, ATIC, HMGA1, BUB1, NFATC2, XPO1, GATA2, KEAP1, FANCD2, SFRP4, SRC, NUTM2B, DDX1, APOB, FBLN2, ACVR2A, JUN, TRIM2, KIF5B, STAT5B, WAS, LARP4B, MLLT3, MSN, CXCR4, RNF213, PBRM1, DGCR8, PMS2, SALL4, LRP1B, CER1, ABI1, KDM6A, MGA, PTPRK, MEN1, SH3GL1, CCR4, DNM2, ZNF479, BLM, CBLC, UBR5, ZMYM3, ACSL3, PTEN, KAT7, LYL1, PRDM1, FLT3, CD274, SF3B1, MAML2, EN1, CCND3, SPOP, ESR1, ROBO2, PDE4D, DCAF12L2, CNOT3, ARC, STK11, FOXP1, FNBP1, TRIM24, HSP90AA1, SDHA, CHST11, LRP1, PDGFRA, LRIG3, TP63, RCC2, GLI1, ERBB3, ACVR1, NF2, LMO2, DDX10, FANCE, PDCD1, BCL10, PIK3CB, RSPO3, BCL11B, LEF1, RBM15, KMT2C, PRKACA, XPC, CYLD, RAD21, CNTRL, EXT2, LAT, AMER1, AMT, EPHA3, DICER1, F5, FAT3, EIF3E, HOXA11, PML, NFE2, PRKCB, TGFBR2, MYH9, DDB2, ARHGEF12, MB, DAXX, NCOA2, TNFRSF17, ETNK1, AXIN2, SHTN1, FGFR2, IST1, BMP5, TFE3, CBFA2T3, ROS1, CARD11, AK2, PTK6, CHST1, BUB1B, NFKB2, CLIP1, DDR2, SYK, AKT2, POLD1, MITF, CSF1, CDKN2C, KIT, TRIM27, PDGFRB, C6, POLG, NIN, RGPD3, LCK, PTPRB, TRRAP, WWTR1, CA1, TPR, TAF15, CD7, TAF1, SOX2, EZR, MAP2, DEK, PRCC, EML4, KNL1, GATA1, NOTCH1, SETBP1, TF, AIP, AKT3, CLTCL1, TFPT, NTRK1, STAG1, ERCC5, SGK1, MUC1, KTN1, EED, FAM135B, TCF7L2, FLT4, FUS, CTNNB1, BCR, HNF1A, GRM3, CDX2, FES, OTC, IK, CSMD3, FSTL3, NBN, ELN, MTCP1, MPL, RHOH, TAT, PIM1, IKZF1, ASPSCR1, FKBP9, CRTC3, TG, MLLT1, EGF, RAF1, ERBB2, RUNX1T1, EZH2, TEC, ACSL6, TCEA1, LMNA, WIF1, PRF1, RB1, BCL2L1, GOLGA5, RBM10, CD2, GOPC, CDC7, POLE, MSH2, KMT2A, LSM14A, CHD4, COL3A1, MB21D2, KDSR, MYC, TP53, MAFB, GNA11, C5, RET, RD3, MYH11, ZNF521, SPEN, NSD3, H3C2, WRN, STAG2, TNC, DCT, BCLAF1, HR, COL1A1, PLAG1, ALB, CD27, LIF, PCM1, FCGR2B, AFF3, PSD, GATA3, KLF4, ETV5, FST, APC, CHCHD7, MSI2, COL2A1, TMPRSS2, USP8, FLI1, TBX3, HOXA1, ELF4, EXT1, KLK2, F7, PRDM16, DDX5, CANT1, MTOR, IRF4, AKT1, AKAP9, FCRL4, TFEB, NCOA1, ARHGAP26, CD79A, NT5C2, FOXO3, ZNF429, SMAD3, AXIN1, H3-3B, DCAF12, MYD88, FOXO1, NR4A3, PIK3R1, STAT3, NUMA1, RP1, KAT6B, PTCH1, PER1, ZRSR2, ZEB1, KRAS, SETD2, TRAF7, NACA, CDH11, RAP1GDS1, TSC1, MUC4, SLC34A2, FANCA, PTPN11, SF1, NCOR1, NKX2-1, NCKIPSD, MSH6, GPHN, MLLT10, MTA1, PPM1D, BCL2, TPM3, SIRPA, ZNF384, CCND2, CASP8, LARP4, MLLT6, CDH10, IKBKB, BCL3, BCL9L, TET1, DCC, SRGAP3, GRIN2A, MUTYH, FBXO11, RGS7, EWSR1, RUNX1, CARS1, TRIM3, BCOR, MAP3K13, TBP, IDH1, DROSHA, CACNA1D, ARID1B, EPS15, ARID2, STIL, CRNKL1, PICALM, SRSF3, TNFAIP3, AFDN, NUP214, SP6, KNSTRN, MDM2, PRDM2, PPP2R1A, MYCL, VAV1, SP8, MYOD1, NUTM2A, ARNT, CDH1, IL6ST, ACKR3, CNBD1, ETV4, KDM5C, BCL7A, MYH1, BTK, ERCC2, HIC2, KAT6A, MYO5A, KCNJ5, HIP1, ANK1, ZFHX3, MLH1, ELF3, ALDH2, SBDS, SUZ12, TERT, ABL2, CALR, SMO, EBF1, USP6, CRTC1, CLTC, FGFR3, FEN1, FLNA, TMEM127, PWWP2A, TET2, CIITA, P2RY8, FIP1L1, UBP1, SS18L1, NONO, FOXL2, ECT2, PRPF4, APOBEC3B, SMAD2, CIC, CBLB, BRAF, IRS4, MMUT, ASXL1, OMD, FAT1, RNF43, FOXA1, TRIP11, BRD3, ATM, EP300, PRPF40B, CEP89, ZNF2, MALT1, EBP, JAK2, MED1, HOXD1, FOXR1, RLF, RSF1, SMARCA4
Column: 41525_2021_229_MOESM2_ESM.xlsx-Supplementary_Data_1b-Unnamed_18
Caption: Table **1**  Supplementary Data 1

Genes (822): HOXA11, RAD51B, USP8, ASXL2, NCOR2, ARID1B, EZR, POU5F1, TGFBR2, ROS1, TCF7L2, ETV5, RLF, BRIP1, PPP6C, TPM4, GNAS, RSPO3, TOP1, FHIT, CREBBP, NFE2, SH2B3, CXCR4, ZNF429, MSI2, RSF1, DNMT3A, MLLT11, AKT1, CANT1, HOXD1, ZNF3, CSF1, PPP2R1A, FAS, CSF3, IL21, DCTN1, ELL, SUZ12, HMGN2, HIP1, STIL, NSD2, STAG2, MRTFA, SFPQ, HOOK3, MLLT3, CDH11, NTRK1, PRKACA, EBP, DCT, IKBKB, NCOR1, KDR, PIERCE2, GLI1, GRIN2A, SETD2, BCL7A, DNM2, CDC7, FES, NR4A3, EED, WT1, PRKAR1A, H3-3B, MSN, RD3, CD79A, RET, GATA3, PPFIBP1, TCL1A, DCAF12L2, CARS1, ZCCHC8, SMAD3, SRGAP3, FCRL4, CRNKL1, TP63, SMAD4, SYK, AKT3, MAP2, TRIM33, ACKR3, TFEB, OMD, NONO, APC, CHD4, NBN, ABL2, CD2, CARD11, CRTC3, LIFR, PIK3CB, QKI, IDH1, LARP4, FANCE, NTRK3, TFRC, YOD1, APOB, MET, NAB2, DRG1, HSP90AA1, CDC73, HOXC13, C5, DAXX, ZRSR2, MAL, PRRX1, ZFHX3, UBR5, PLCG1, ELN, HOXA9, FBL, PDE4D, CD7, NSD3, MAP3K13, C6, FIP1L1, TCF12, ALB, FLT3, EXT1, AMT, GC, CTCF, GPC3, BCL9, TPR, MAP2K4, RANBP2, IK, CIITA, PDC, PMS1, RUNX1, CSMD3, AMER1, JAK2, DDX3X, F5, FANCG, MAML2, RAC1, HOXC11, ELF3, PER1, SDHA, ARHGEF12, KRAS, PHF6, HNF1A, SBDS, HR, TRRAP, ALDH2, TMEM127, ZNF2, RABEP1, NUTM2A, TFG, MDM2, EPHA3, WAS, OLIG2, KDSR, SOX2, ETNK1, PICALM, HLF, MLF1, COL2A1, MN1, PAX8, KLF4, CA2, SP9, NKX2-1, DCAF12, DDX10, ACSL6, AIP, RBM15, F2, STK11, NFKB2, TBL1X, LPP, SF1, PWWP2A, PRF1, SP8, ASXL1, MYCL, EPHA7, TP53, CCNB1, ISX, FBXW7, MECOM, ABL1, MYO5A, CCR7, LZTR1, USP6, CDK4, SMAD2, FGFR1, KLK2, ZBTB1, TRAF7, HERPUD1, CEBPA, NF1, RSPO2, CEP43, ETV6, NBEA, AKT2, MTA1, HOXA1, POLG, COA4, EIF4A2, ATP1A1, BRCA1, AK1, BCL10, SALL4, TFE3, VTI1A, MNX1, ERC1, ASPSCR1, TCP1, BCL2L12, BCLAF1, A1CF, CS, PTPRC, PIK3CA, PRPF4, KIF5B, NOTCH2, ZNF384, MLLT10, ABI1, ALK, KAT6A, AFDN, XPA, PDE4DIP, EPS15, POT1, CD74, ZMYM3, CYP2C8, SDHC, BCR, SUFU, ATR, XPO1, MUC4, FBXO11, ERBB4, CDH10, XPC, SI, CA1, LYL1, FEV, AXIN1, S100A7, ZNF479, RARA, FAM135B, CA4, KCNJ5, MYH9, CHCHD7, LSM14A, ERCC2, EN1, CBLC, TET1, ARAF, FIBP, AR, BCL6, BMP5, MYH1, TCF3, ARID1A, CNTNAP2, DUX4, IDH2, MTOR, EGFR, FEN1, DDX6, DCD, PTCH1, RCC2, NFKBIE, STAT3, LHFPL6, PAFAH1B2, TBXT, JAK1, FAM131B, CEP89, PRDM2, PIM1, MAP2K2, CYSLTR2, RAP1GDS1, FH, STRN, IL21R, PIK3R1, MAF, HOXA13, FOXR1, THRA, BRAF, KDM6A, ARHGEF1, VHL, CLTC, MYB, KTN1, GOLGA5, HIC2, NUTM2B, C2, RALGDS, CHD7, BRD3, MPL, GPHN, ARNT, DDX1, BCOR, SRSF2, BTK, NDRG1, MB, RGPD3, EWSR1, MED12, SRSF3, FANCA, MMUT, FCGR2B, NRG1, RPN1, CCDC6, BCL2, TFPT, NFATC2, COL3A1, THRAP3, SMARCA4, BLM, KMT2D, ATRX, PF4, SKI, MUC16, NRAS, BARD1, KL, CHIC2, ID1, RIN2, IKZF1, ITGAV, TRIP11, ATP2B3, NTHL1, VAV1, TENT5C, NCOA2, CTNND2, RMI2, ANK1, HRAS, CTNNB1, SDHB, WWTR1, WRN, PBRM1, MUTYH, WIF1, JAK3, NCKIPSD, FNBP1, CALR, PLAG1, TRIM27, HIF1A, ITK, PTEN, PAX3, RBM10, CNOT3, TF, CHD2, MAP2K1, SMARCE1, F7, CD27, NOTCH1, MT3, RGS7, BAP1, LIF, CREB1, IRS4, PTPN13, FOXO1, TAL2, JAZF1, TBX3, TG, RPL5, GOPC, CBLB, CLIP1, SDHD, ETV1, EIF1, RNF2, CBFA2T3, CUX1, CHST11, MED1, TBL1XR1, FANCC, TAF1, ZNF521, BTG1, KIAA1549, PTPRB, KEAP1, EIF1AX, HSP90AB1, CACNA1D, ZBTB16, CP, TLX3, SDHAF2, H3C2, PDGFRB, RB1, DDR2, CD209, MAPK1, AFF3, HEY1, POLQ, RAD51, MUC1, HOXD13, PPM1D, BUB1B, BIRC6, KDM5A, BCL9L, AK2, TRIM2, KIT, EP300, ERBB2, LASP1, TCF7, ZNRF3, NT5C, ACVR1, C7, CCND3, DEK, MLLT6, LAT, PDCD1, RCE1, EIF3E, BIRC3, KAT7, FAM47C, ARID2, MLLT1, P2RY8, GNA11, MYOD1, ARHGAP26, KMT2A, HOXD11, FKBP9, FUS, BCL2L1, PRPF40B, LSM1, DNAJB1, SHTN1, CREB3L2, FAT4, KAT6B, SP1, TSC2, CD28, SDC4, TNK1, UBP1, PREX2, CNBD1, RPL10, SP6, FLI1, EGF, CYLD, CCNB1IP1, FLCN, EML4, ELF4, PAX7, NCOA4, RAN, PCM1, DDIT3, CHST1, PMS2, RHOH, TH, BRD4, EPAS1, FOXL2, FOXP1, CCNE1, UTY, ZNF331, CR1, PRDM1, SIRPA, SLC45A3, TBP, PTPN1, ACSL3, MTCP1, NCOA1, CRTC1, PAX5, BCORL1, CCNC, CDH17, WWP2, KNL1, IL6, LMO2, LCK, MAX, TEC, SRC, ARC, CCND1, PC, PDCD1LG2, H3-3A, CD79B, KNSTRN, TRIM24, SPECC1, SF3B1, FOXO3, EZH2, FSTL3, RAD21, ECT2, PTPRK, ATM, COL1A1, ERCC3, IST1, MSH6, CNTRL, IL7R, TNN, STAG1, ERG, CASP8, CDKN2C, FOXA1, MT2A, TERT, TMPRSS2, RPL22, CDC6, AFF4, PML, CLTCL1, RDM1, CD274, POU2AF1, MAFB, PSD, SS18L1, SPOP, GRM3, GAS7, SMARCB1, SMO, NPM1, FLNA, RUNX1T1, KMT2C, DDX5, EXT2, ID2, LCP1, STAT6, MEN1, SMARCD1, SPEN, HMGA2, CCND2, PDGFB, PSIP1, SETBP1, ESR1, RNF4, TNFRSF14, GK, CHEK2, GATA1, ZEB1, CDK12, MYD88, NUP214, BUB1, BMPR1A, MSH2, FANCF, ATIC, TPM3, MDM4, PALB2, PDGFRA, PTPN6, ZNF19, ROBO2, ELK4, MITF, MB21D2, PTK6, RAF1, CBFB, BCL11B, GNAQ, IL7, MYC, HLA-A, SFRP4, NSD1, OTC, TSHR, NT5C2, RHOA, NUMA1, CSF3R, NFE2L2, TCEA1, CREB3, REL, FST, JUN, AXIN2, ACVR2A, TK1, AFF1, BRCA2, ERCC5, PARG, FOXO4, NUTM1, CLP1, MYH11, IL2, CDKN1B, KLF6, FGFR4, CNBP, TSC1, LEF1, TAL1, B2M, RP1, TET2, CDKN2A, SND1, GMPS, FAT3, ATF1, NUP98, LRP1B, TAT, PTPN11, LARP4B, CUL3, DGCR8, MAP3K1, TNFAIP3, SH3GL1, SGK1, ERBB3, FANCD2, LRP1, FGFR2, CREB3L1, FAT1, RNF43, MLH1, RECQL4, CIC, SSX1, C3, BCL3, RHO, CDKN1A, BCL11A, PBX1, MALT1, LMO1, OXR1, COA1, LMNA, FBLN2, DCC, CER1, CDK1, FAH, F3, KDM5C, TNFRSF17, PHOX2B, NACA, SMC1A, PABPC1, TAF15, HMGA1, RECQL, NIN, FLT4, CRLF2, MYCN, APOBEC3B, TRIM3, WNK2, CDK6, GATA2, AK3, CTNNA2, HNRNPA2B1, DICER1, NFIB, SS18, ETV4, CAMTA1, FUBP1, MGA, DROSHA, DDB2, CDH1, STAT5B, PPARG, PTPRT, SSX2, ERCC4, POLE, PRCC, TLX1, PCBP1, WDCP, TNF, FGFR3, IRF4, PRDM16, PRKCB, RNF213, LRIG3, CSF1R, CCR4, AKAP9, ARHGAP5, CDX2, IL6ST, TNC, F12, CBL, ECT2L, YWHAE, EBF1, CTNND1, POLD1, SET, SLC34A2, NF2
Column: 41525_2021_229_MOESM2_ESM.xlsx-Supplementary_Data_1c-Unnamed_3
Caption: Table **1**  Supplementary Data 1

Genes (795): CDK4, FCGR2B, SS18L1, MAPK1, LASP1, FLNA, CARD11, C6, PDCD1, CAMTA1, PRRX1, SMARCD1, EPHA3, RNF43, KAT6A, TH, RHO, NT5C, COL3A1, NIN, SDHAF2, ZNF521, PLCG1, FGFR4, CP, NAB2, CDH10, MRTFA, SET, MYH9, TFEB, GPC3, F7, MNX1, SDHA, SEPTIN9, PTPRK, NOTCH1, SHTN1, FAT3, CLIP1, PC, PIK3R1, ELN, CEBPA, RPN1, HOXC13, CRNKL1, ERCC2, VTI1A, ZNF19, XPA, CANT1, MUC1, ARHGAP5, WRN, ETV4, DRG1, PALB2, C7, JUN, PRPF40B, CD28, BCL9L, IL7, PAX3, B2M, KLF6, IL21R, RNF4, MED12, TNFAIP3, TCF7, KNL1, PPP6C, LRIG3, DDX1, LMO1, NF2, FIBP, HIP1, RD3, TNFRSF17, FUBP1, IDH1, PRKAR1A, PAX8, POLG, ACSL6, USP8, TCEA1, SMC1A, NTRK1, MMUT, ELK4, DCT, CDK12, ACVR2A, GLI1, APOB, BARD1, EPAS1, KAT7, MITF, MGA, PTK6, GPHN, NRG1, CEP43, PDC, TRIP11, CA1, FANCE, PRF1, SMAD2, TF, CRTC3, TRAF7, PDCD1LG2, KRAS, PRDM1, TNFRSF14, POLD1, CD209, TNC, PMS1, MAP2K2, CD274, BRD3, PTPRB, DAXX, OMD, ZBTB16, FLT4, CYLD, VAV1, CCNB1IP1, PTPRC, MPL, CRTC1, CBLB, PRPF4, NFIB, PIERCE2, WAS, BLM, HR, IST1, TAL1, LEF1, LCP1, KMT2C, RB1, FCRL4, LIFR, NFKBIE, CTNNB1, ATF1, NSD1, FKBP9, CDX2, DROSHA, TFG, MDM2, BCL11B, BRAF, ACSL3, TCF7L2, SALL4, BCL11A, KAT6B, BIRC6, AFF4, PTPN6, TLX1, PPFIBP1, SUFU, COL2A1, RAD21, CTNND2, TMEM127, NTRK3, DDX10, MEN1, CHIC2, CHEK2, DNAJB1, ATP1A1, NCOA4, ASXL1, FBLN2, CA2, PPARG, PTPN13, HSP90AB1, FSTL3, GRM3, ETNK1, NFE2, UBP1, WIF1, ARC, ZNF429, CHST1, PDGFRB, CHCHD7, CEP89, SH2B3, STK11, MLLT1, CDC7, MAP2K1, FANCF, TRRAP, ID1, BCL3, SFPQ, CNTRL, EBF1, CD74, NUTM1, FAT4, WWTR1, CDC6, TBL1XR1, KNSTRN, FAH, PRKACA, LARP4B, BCLAF1, EXT1, FH, SIRPA, EIF1AX, AR, BCL2L12, CDH1, NCOA2, DCAF12, HLF, CIITA, BCL2L1, ZNF479, ARID1B, ARID2, PPP2R1A, HERPUD1, TP53, CHD4, ASPSCR1, MAP3K13, MAML2, MED1, TCP1, CTCF, LPP, ECT2, TEC, PAX5, PER1, HMGA2, NCKIPSD, AKT3, SETBP1, LARP4, RUNX1, HOXA13, BMPR1A, HOOK3, YOD1, NUP98, FAM135B, FAS, CDH17, NOTCH2, RBM10, CHD7, KCNJ5, NBEA, RAP1GDS1, LSM14A, EBP, RHOH, KDM6A, DNMT3A, POLE, NT5C2, PTCH1, CCND2, TK1, FANCA, ABL1, WDCP, JAZF1, SMARCA4, ATRX, FAM131B, STAG1, AKT2, KDSR, RPL10, IRF4, OXR1, AIP, TOP1, EP300, PREX2, IRS4, JAK3, CXCR4, STAG2, PRKCB, GNA11, NONO, SP9, ATM, CNBD1, CTNNA2, COL1A1, TG, COA4, EGF, MSH6, RAN, RCE1, CREB1, CBFB, RPL22, ETV1, ID3, MECOM, FLT3, SMARCE1, ATR, SBDS, DDIT3, TPM3, CCNE1, FEN1, ZNF2, RUNX1T1, SF3B1, DEK, MAFB, CCNC, SI, CUX1, STRN, FANCG, MUC16, CCR4, STAT6, THRAP3, TCF3, SDHB, RHOA, AK1, TET2, XPO1, REL, NCOA1, MET, EIF4A2, IKZF1, DICER1, KLF4, MSN, PMS2, MYH11, ARNT, RBM15, ACVR1, PBRM1, SKI, FAT1, TBXT, RECQL, MAP2, MYD88, SEPTIN5, ELF3, NFE2L2, POU2AF1, SMAD3, SRSF3, TERT, AKAP9, HLA-A, RPL5, CD2, BRD4, SRC, CHD2, TNK1, GK, RIN2, BRCA2, STAT3, CALR, ZBTB1, ZRSR2, CCNB1, RDM1, DDX3X, SUZ12, PWWP2A, FLCN, KLK2, SSX1, SMARCB1, AFDN, PDE4D, PTEN, ARAF, CD79B, ARID1A, NUTM2B, BUB1B, F5, TFE3, PSIP1, KIAA1549, WNK2, FUS, LMNA, BCL2, TNN, EZR, KDM5A, BAP1, FIP1L1, ZEB1, PTPN11, IDH2, TBX3, PPM1D, MN1, MAP2K4, GRIN2A, CNOT3, DDR2, ERCC3, CDKN1A, BCOR, HOXC11, SS18, GNAS, ERBB3, ZMYM3, SP8, APOBEC3B, LIF, TENT5C, PDGFRA, AKT1, GAS7, RARA, FOXO3, NRAS, RAF1, CS, GATA2, NUTM2A, TAF15, PTPN1, PIK3CB, PHOX2B, MLLT10, MYCN, RCC2, ELL, CIC, TBP, SMO, GNAQ, CREB3L1, H3-3B, TGFBR2, ARHGAP26, PIK3CA, ITGAV, GC, MSI2, POLQ, TRIM27, PLAG1, ERG, OTC, BMP5, TSC2, WT1, TCL1A, HOXA1, LAT, ALK, MYH1, TET1, DCAF12L2, TAL2, NFKB2, ERCC5, BCL10, TRIM3, SF1, TRIM33, IL7R, RNF213, CCDC6, TFRC, F2, ARHGEF1, KL, MAF, CDK1, CD7, FES, RNF2, ZNF331, ALB, DCC, A1CF, MLLT3, RSPO2, ROBO2, SEPTIN6, KMT2A, EPHA7, PICALM, TPR, ROS1, SH3GL1, FLI1, DGCR8, P2RY8, KMT2D, SPECC1, TAF1, SND1, FGFR3, DDX6, BTG1, TSHR, FBXO11, AFF3, CACNA1D, ISX, HOXD11, TMPRSS2, MTA1, MYO5A, DNM2, CREB3L2, KIT, MAX, ZNF384, EGFR, POT1, PARG, SLC34A2, CER1, ESR1, CA4, NKX2-1, ZCCHC8, DDX5, FNBP1, EWSR1, MLLT6, CDC73, BTK, SFRP4, TLX3, PAX7, SPOP, CD27, RET, C2, AMT, UBR5, AXIN2, HSP90AA1, SRGAP3, ZNRF3, CSMD3, ECT2L, BUB1, HIF1A, AK2, MUTYH, TP63, APC, ALDH2, FAM47C, NUP214, C3, PRDM2, ERCC4, CTNND1, MAL, PDGFB, PRDM16, POU5F1, FGFR1, BCL6, MLLT11, SPEN, NCOR1, CSF3R, PCM1, H3-3A, FOXA1, PSD, LZTR1, FOXR1, CCND1, IL6, KDR, HIC2, BRCA1, MUC4, HOXD13, LRP1, PTPRT, CARS1, CBLC, CDKN1B, SMAD4, RALGDS, ERC1, CLTCL1, CHST11, NCOR2, NTHL1, S100A7, FBL, CYSLTR2, IL21, TRIM24, LMO2, UTY, AFF1, IL2, JAK1, LRP1B, ATP2B3, CLTC, DCD, ACKR3, CCR7, QKI, CSF1R, MLH1, MALT1, ASXL2, TCF12, CRLF2, CR1, RAD51, ZNF3, NPM1, THRA, CREBBP, GOPC, RP1, KIF5B, NUMA1, CNTNAP2, ETV5, BRIP1, MSH2, CLP1, PHF6, FOXL2, RSPO3, HNF1A, GATA3, HEY1, AMER1, BCL9, MTOR, NBN, HOXD1, MYB, XPC, ABI1, EN1, SDC4, SETD2, F12, KEAP1, NDRG1, NR4A3, FOXO1, PDE4DIP, OLIG2, EXT2, MYC, MYCL, IK, ARHGEF12, RLF, EIF3E, HOXA11, DDB2, H3C2, TPM4, STAT5B, SP6, MYOD1, RECQL4, MDM4, EML4, HNRNPA2B1, RGPD3, ABL2, EZH2, BCR, HOXA9, CUL3, YWHAE, TRIM2, NFATC2, SLC45A3, JAK2, ITK, CDKN2A, RAD51B, SRSF2, ERBB4, PF4, TAT, NSD3, PRCC, RABEP1, CASP8, SDHC, IKBKB, ELF4, FOXO4, HRAS, PML, NSD2, GOLGA5, ZFHX3, COA1, SP1, MB21D2, TSC1, FGFR2, STIL, FANCC, TBL1X, RGS7, MAP3K1, KTN1, NF1, BCORL1, CCND3, MLF1, SGK1, VHL, CYP2C8, EED, FANCD2, CBL, FBXW7, KDM5C, TNF, RANBP2, SOX2, DCTN1, CD79A, RSF1, ATIC, LCK, BIRC3, PBX1, IL6ST, C5, ANK1, PABPC1, CDH11, USP6, AXIN1, FOXP1, GATA1, WWP2, CREB3, EPS15, CDK6, SYK, CBFA2T3, CSF1, GMPS, ERBB2
Column: 41525_2021_229_MOESM2_ESM.xlsx-Supplementary_Data_1c-Unnamed_6
Caption: Table **1**  Supplementary Data 1

Genes (787): NFATC2, FLNA, ELN, NSD2, ELL, ECT2L, DNM2, IL21, SMAD3, BRD4, TBP, ATR, WWP2, HOOK3, MMUT, CREB3L1, DNMT3A, CSF3R, ID2, GOLGA5, MYB, SI, CD7, SHTN1, BCR, ACKR3, SMARCD1, MLH1, CALR, ABL1, FNBP1, MSH6, ACVR1, DCTN1, NCOR2, TMEM127, U2AF1, SFRP4, YWHAE, KDM5C, LIF, AIP, LRP1B, BUB1B, ACSL3, ALK, KAT6B, F3, ROS1, PLAG1, GK, HMGN2, TBL1X, MAP3K13, HERPUD1, ESR1, KIF5B, EZR, CCND1, EZH2, SETD2, CTCF, EWSR1, MUC4, NF2, PTPRK, CBFB, BRCA1, RSPO2, IL7R, ZNRF3, ETV6, ASXL2, SPECC1, NUTM2B, CA1, TRAF7, ATIC, RPN1, STAG1, TEC, MYO5A, PAX5, BCL10, SUZ12, FGFR2, CHD7, LYL1, ARID2, SH3GL1, IK, SFPQ, USP6, ACSL6, HIC2, SUFU, CD2, ATF1, ELF3, MUTYH, F5, CARS1, NFIB, COL1A1, NIN, TOP1, EIF1AX, FEV, LMO1, CNTNAP2, CCND2, EXT1, BCL2L12, CDKN1B, SRSF2, BCLAF1, STK11, TFE3, FLI1, UBP1, RHOA, EBF1, SPEN, CDX2, TCF7, THRAP3, BUB1, MALT1, MNX1, MAP3K1, BIRC3, PBRM1, ATP1A1, SLC45A3, SGK1, TP63, TET2, CRNKL1, MITF, RMI2, ARHGAP26, MT3, BCL11A, SYK, NUTM2A, FAH, FAS, ZNF479, ASXL1, MPL, MED1, MSN, CHD2, UTY, CCNB1, RSPO3, SBDS, PPM1D, PDCD1, ERCC2, TAF1, POLQ, AR, PRPF40B, CARD11, ZMYM3, CDC73, FOXR1, HOXA1, ZNF331, RBM10, CRTC3, HSP90AB1, DDX10, ZRSR2, PRKACA, CYSLTR2, LAT, CCND3, GNA11, NUTM1, MGA, MECOM, CD274, BCORL1, CSMD3, TSC1, PDGFB, VHL, CLIP1, IL21R, SDC4, PIK3CA, RNF213, F2, CDH10, CACNA1D, NACA, SDHA, LARP4B, QKI, RNF2, GMPS, MDM2, POLD1, ATP2B3, CREB3L2, SEPTIN6, CCNC, FLCN, PIK3CB, CDH1, PCM1, DUX4, ZBTB16, LRP1, CBLB, CHD4, AMT, RPL5, CCNE1, FUS, HMGA2, CSF1R, TRIM27, RUNX1, FANCC, CSF1, AK2, NSD3, CD74, AKT3, BRD3, PTPRT, POU5F1, PAX3, NOTCH1, MLLT10, MUC16, SS18L1, CLTCL1, NT5C, RECQL4, ERCC5, SET, PDC, POU2AF1, GATA1, TCF12, FOXO1, ZEB1, SMAD4, MSH2, CREBBP, CIITA, HOXD13, MTA1, COX6C, PRCC, FSTL3, F7, GNAQ, HSP90AA1, KDR, TRIM2, TRIP11, EIF4A2, FIBP, RAD51, KDM6A, PRF1, RAF1, IKBKB, SF1, MTOR, CDK12, BCL3, MAML2, RANBP2, FAM131B, TPR, BMP5, NOTCH2, ERBB3, PTPN11, ARID1A, CNBP, LRIG3, RHOH, ERBB2, POLG, STRN, SALL4, P2RY8, EPS15, ROBO2, MAPK1, EGFR, DCT, PAX7, ATM, CUL3, TG, KMT2C, FOXO3, ETV5, NCOA2, CCR7, ZNF521, AKT1, KLF6, CBLC, TLX3, PTK6, RPL22, FIP1L1, KTN1, KL, SP8, ID1, TCL1A, IL7, POLE, DRG1, PRPF4, NBEA, ZNF384, SSX1, PTPN13, ANK1, MEN1, LPP, F12, ARAF, MYD88, NBN, FST, HMGA1, TP53, DCD, EXT2, FBXW7, MAL, FCGR2B, CAMTA1, EED, MLLT3, TSC2, TFRC, SMARCB1, WT1, RBM15, TNC, HOXA9, H3-3A, RARA, PRDM2, WNK2, FHIT, PRKCB, ETNK1, PPARG, DEK, PSD, HNF1A, MB, RECQL, TRIM33, RGPD3, PTPN6, WRN, CTNND1, FBLN2, MB21D2, JAZF1, NUMA1, SLC34A2, LHFPL6, TFPT, PDE4D, TBXT, NAB2, MRTFA, RDM1, POT1, IL6ST, KDM5A, AK3, TNF, RCC2, FOXP1, TNK1, MYH1, CDK1, ATRX, KLK2, NRAS, SEPTIN5, KNL1, BRIP1, RNF4, KLF4, XPC, IL6, SRGAP3, KCNJ5, ZNF2, PDE4DIP, FBL, HEY1, KNSTRN, ZNF429, FGFR1, ARHGEF12, FLT4, ERC1, JAK1, CDC6, VAV1, ACVR2A, FCRL4, AXIN2, HNRNPA2B1, SDHD, MAP2K1, RUNX1T1, BCL2L1, FBXO11, MYC, MAP2, CEP89, SDHB, CHEK2, TRRAP, HIP1, PBX1, RHO, PMS1, FKBP9, BRCA2, H3-3B, ZCCHC8, EBP, SDHAF2, ELK4, PDCD1LG2, FGFR3, PC, ZFHX3, TCF3, SMC1A, MAP2K4, TNFRSF14, CIC, GATA3, TBX3, PER1, NFE2L2, CHCHD7, KRAS, SMO, BTK, CD28, CNBD1, GATA2, SKI, TAF15, WAS, EGF, NR4A3, CRLF2, FAT1, TMPRSS2, RPL10, THRA, DROSHA, ITGAV, EIF3E, HOXD1, RALGDS, DDX1, MSI2, PTPRB, CRTC1, IRF4, ARID1B, ZNF3, RNF43, BMPR1A, RIN2, OXR1, TK1, RAC1, EIF1, IL2, SP1, REL, AK1, NFE2, NTRK3, RAD51B, XPA, PPFIBP1, DDX3X, AMER1, ITK, TENT5C, SSX2, ECT2, NF1, C5, MET, MYH11, PLCG1, CCNB1IP1, JAK2, MLLT6, AFF3, RAP1GDS1, GRM3, UBR5, ARNT, BCL6, KAT7, BAP1, BCL9L, PTPRC, FLT3, ERCC4, TGFBR2, PTPN1, CSF3, TH, VTI1A, ARHGEF1, PTEN, GLI1, LCP1, PARG, RABEP1, CYLD, DCAF12, DNAJB1, TNN, HLF, PAX8, TNFAIP3, FANCD2, DAXX, MLLT1, STAG2, BRAF, CXCR4, GNAS, ZNF19, CTNNA2, ETV4, RAN, HIF1A, SND1, HOXC13, PRDM16, AKAP9, ERCC3, APC, AFF1, NTHL1, TPM3, RP1, LSM1, TRIM24, HR, PICALM, EML4, LSM14A, PALB2, PRKAR1A, CD27, GOPC, TPM4, SMARCA4, MUC1, TCP1, TCF7L2, PDGFRA, TSHR, GAS7, MDM4, TAT, DDX6, NDRG1, C7, CA2, CNOT3, PML, C3, SDHC, GRIN2A, EPHA7, IST1, SETBP1, FUBP1, PABPC1, BCL11B, NCOR1, EP300, SMARCE1, MED12, PWWP2A, PPP6C, SRC, FAT3, FGFR4, CP, USP8, ERG, RAD21, LEF1, CR1, RSF1, FES, RCE1, KDSR, DDX5, CTNNB1, ABL2, APOBEC3B, NT5C2, CDK6, CLTC, CHST11, BARD1, NUP214, COA1, LCK, CDKN2A, IDH1, ISX, CDKN1A, MAP2K2, NUP98, NSD1, ARHGAP5, RGS7, CNTRL, PTCH1, COL3A1, BCL7A, AKT2, OTC, LARP4, RB1, NFKB2, CBL, PIK3R1, ETV1, CS, TCEA1, ABI1, PDGFRB, BCL2, LZTR1, CD209, NCOA1, BCOR, PAFAH1B2, LASP1, CD79B, CASP8, SH2B3, FANCE, CTNND2, MN1, WIF1, CHST1, EPAS1, ALDH2, DDR2, STIL, CDC7, CANT1, ASPSCR1, GC, IDH2, AFDN, S100A7, HRAS, C6, A1CF, PREX2, MAX, HLA-A, FAM135B, BCL9, NCKIPSD, NPM1, CCDC6, NCOA4, CUX1, STAT3, CHIC2, B2M, MYH9, APOB, PSIP1, TAL1, CREB1, PHF6, CDH11, STAT6, RLF, RET, PMS2, SMAD2, LIFR, FANCG, TNFRSF17, XPO1, EPHA3, ZBTB1, PF4, SP9, DDB2, SS18, NRG1, BLM, STAT5B, TRIM3, GPC3, FANCA, TERT, IKZF1, PRRX1, FAT4, PRDM1, KMT2D, TLX1, BIRC6, TET1, DGCR8, PPP2R1A, KIAA1549, PHOX2B, NONO, TF, SPOP, TBL1XR1, NFKBIE, CDH17, SIRPA, KAT6A, CDK4, RD3, MLF1, CBFA2T3, TFEB, AFF4, LMO2, FH, MT2A, WDCP, COL2A1, JAK3, NTRK1, KEAP1, DICER1, CA4, GPHN, MTCP1, CD79A, TFG, PIM1, WWTR1, LMNA, ELF4, ERBB4, DCC, SRSF3, KMT2A, CEP43, KIT, CREB3, SF3B1, SEPTIN9, CYP2C8, AXIN1, ALB
Column: 41525_2021_229_MOESM2_ESM.xlsx-Supplementary_Data_1c-Unnamed_9
Caption: Table **1**  Supplementary Data 1

Genes (578): CDKN1B, CCND2, YOD1, CHIC2, KDR, RHOA, CCND1, ZNRF3, CCR7, CTNNB1, RAN, CSF1R, NRAS, RALGDS, CR1, JAZF1, DCD, NBEA, CCDC6, CD27, CARD11, LHFPL6, LMO2, GOPC, ZEB1, RUNX1T1, PMS2, CYP2C8, FAM135B, TRRAP, STAG2, STAG1, UBP1, LRP1B, AKT3, FANCD2, EED, CALR, BCORL1, LIF, LARP4, STAT3, TOP1, EIF4A2, PIM1, MAML2, SBDS, ELN, KMT2D, SMARCE1, KAT6A, HOXA11, KRAS, PSIP1, CREB3L1, XPA, MAP2, EBF1, DICER1, NCOR2, SETBP1, SP8, BRCA2, MLLT11, PPP2R1A, EWSR1, TK1, TENT5C, SMARCD1, MNX1, NFKBIE, SFPQ, MT2A, AFF4, MECOM, ID1, CTNND1, BCL7A, CCNB1IP1, EGFR, BRD3, ATP1A1, ETV6, TSC2, MAF, KAT7, RPL5, HLF, SND1, CRTC3, FLNA, CDX2, TNFRSF14, EBP, TGFBR2, MYC, LEF1, PHF6, ZNF521, CCNC, BIRC3, NONO, RNF4, NUP214, ARID1B, LZTR1, FLT4, FGFR2, SGK1, EXT2, TRAF7, CBFB, CYLD, BTK, IL21R, HMGA1, MB21D2, IRS4, FLI1, ROS1, TFG, ISX, TBL1X, COL3A1, FBL, GNAS, AR, PTPRB, KTN1, MSH6, PTCH1, ERCC5, CIITA, THRA, ZCCHC8, GATA3, BCL11B, CXCR4, TCF3, CCR4, CHD7, KIT, HLA-A, TCF7, EML4, CNTNAP2, SET, PREX2, PIK3CA, SF1, CREB1, DNMT3A, SLC34A2, CA2, QKI, CEBPA, TPM4, ARHGAP5, MLF1, LCP1, BCL2, SRC, EPS15, FBLN2, CD274, C3, NCKIPSD, TRIM33, PTPN11, BIRC6, DDX10, HOXA9, KIF5B, PAX8, JAK1, SLC45A3, SH2B3, TAF15, THRAP3, COL2A1, SPEN, RPN1, CDK1, CCNB1, HERPUD1, CD209, BCLAF1, ERC1, SDHA, LASP1, SIRPA, LARP4B, PTPRT, DEK, RSPO3, SSX1, SFRP4, RAD51B, NKX2-1, ELF4, LIFR, CEP43, FOXL2, HIC2, KDM5A, NR4A3, STAT5B, BRAF, UBR5, FGFR1, HNF1A, SMO, AXIN1, AFF1, EIF1AX, ESR1, DDB2, XPO1, RHO, PABPC1, MLLT10, LRP1, GNAQ, PHOX2B, SMAD3, FLT3, MGA, DGCR8, DCC, BUB1, GC, GPC3, NOTCH2, GAS7, RET, MUC16, MYOD1, ANK1, TRIM24, PRDM1, SMAD4, CRTC1, PDE4DIP, FGFR4, PIK3R1, HOOK3, OLIG2, ACSL6, XPC, IKBKB, GK, ASXL1, PDC, PRRX1, JUN, FOXO4, TBXT, ZNF331, HEY1, MAP2K1, BCL9, SRGAP3, EZR, ATF1, FST, CUX1, SMAD2, HOXC11, CDH10, ELL, FANCF, IL7, NCOR1, RGPD3, RABEP1, PLCG1, AKT2, NFE2L2, ZFHX3, CNBP, PRDM16, CEP89, HOXC13, TAL2, AK3, P2RY8, ARHGEF12, CDH1, HIP1, LMO1, ALK, MLLT6, CDC73, TP63, CYSLTR2, IK, S100A7, ARID1A, TBX3, C6, MLLT1, CSF3, COL1A1, PDGFB, NPM1, RAC1, GRM3, ELF3, FBXW7, MDM4, EPHA7, WWP2, OMD, LSM1, TCF7L2, ETNK1, NOTCH1, CBFA2T3, FOXP1, BCL2L12, PDGFRB, ABL2, SPOP, TNF, NUTM1, RECQL4, CER1, A1CF, ERBB4, PDE4D, ATRX, ZNF3, TEC, ARID2, TBL1XR1, RAP1GDS1, DDX6, RAF1, PAX3, PAX5, FSTL3, CACNA1D, TLX1, SHTN1, CAMTA1, ITGAV, KDM5C, FAT1, POLQ, FUS, F3, PTEN, BUB1B, MTOR, HOXD11, PRDM2, TPR, PML, ID3, RBM15, BCL11A, FOXO1, PPP6C, PRF1, MAX, TRIM27, KAT6B, RANBP2, ABI1, RCC2, DCT, PER1, RGS7, SKI, HSP90AB1, RNF43, CDK12, CTNNA2, SMARCA4, CDK6, TRIM2, NUTM2A, RIN2, ETV1, GPHN, LPP, AFF3, TCF12, RNF2, ACVR2A, TFE3, FCGR2B, MAPK1, ARHGAP26, RPL10, PLAG1, EPAS1, DROSHA, LSM14A, EIF1, DDX3X, TSC1, KMT2C, POU5F1, EPHA3, MYB, SEPTIN9, HMGA2, GLI1, MYCL, ARC, PDCD1, SDHB, FGFR3, TBP, PRKACA, MDM2, TNC, NUMA1, HOXD1, SEPTIN6, CD79B, KDM6A, MAFB, ETV5, YWHAE, HOXA1, EIF3E, KDSR, CHST1, MAL, CDH11, CREBBP, SOX2, PTPN1, LMNA, COA1, FANCA, WDCP, FOXO3, MAP2K4, BMPR1A, ERCC2, RUNX1, MSN, TPM3, IL2, NSD1, TAL1, TFRC, DCTN1, MAP3K13, MYCN, CBL, ACVR1, MET, RB1, JAK2, CLTCL1, POU2AF1, DRG1, BCL3, BCL2L1, PRKAR1A, PCM1, WT1, CUL3, BAP1, HOXA13, CS, H3-3B, HMGN2, PPFIBP1, BCL9L, RARA, TNFRSF17, CANT1, TMEM127, SP1, TFEB, RMI2, IL7R, FCRL4, PTPRK, FAM131B, DDX1, BTG1, DAXX, CHEK2, BRIP1, EXT1, MN1, CHST11, MALT1, SDHC, CSF1, DNAJB1, MLH1, ARNT, DCAF12, JAK3, ZNF2, CHD2, VTI1A, TCEA1, EP300, ZNF384, TP53, RAD21, USP6, KNSTRN, ZBTB16, CDKN1A, NF2, CSF3R, BCR, PARG, AXIN2, PCBP1, SUZ12, SRSF3, MED1, APC, MYH9, IST1, KMT2A, NFIB, DNM2, BMP5, KLF4, CBLB, CTCF, PDGFRA, NF1, NTRK3, C7, ERBB3, SDC4, CSMD3, CHD4, MYO5A, SMC1A, RBM10, AK2, BARD1, RHOH, HIF1A, HNRNPA2B1, AKAP9, KLF6, FUBP1, AMER1, IRF4, CD7, CDKN2A, EN1, ASXL2, CARS1, FNBP1, TET1, TRIM3, CREB3L2, NCOA1, ID2, PDCD1LG2, TSHR, RSPO2, SS18, REL, ROBO2, MUC4, IKZF1, ATP2B3, CDK4, CD28, ERCC4, MLLT3, ABL1
Column: 41525_2021_229_MOESM2_ESM.xlsx-Supplementary_Data_1c-Unnamed_12
Caption: Table **1**  Supplementary Data 1

Genes (424): LMO1, EIF3E, CD28, DNM2, AK1, CTNNA2, FCGR2B, TP63, PRPF4, XPA, DDX6, OLIG2, POLQ, H3-3A, CEP43, NPM1, PMS1, RBM15, RGS7, NUTM2A, TG, CCND1, CYP2C8, LARP4, CSMD3, SMAD3, EIF4A2, FLI1, HOXC13, NUP98, BCL11B, JAK3, VTI1A, UBP1, MITF, COL3A1, RARA, PDGFRA, CDC7, CEP89, SUFU, DCD, PTPN6, EN1, IL21, FGFR4, FOXR1, RNF213, WWTR1, CBLC, CNOT3, TRAF7, FHIT, CA1, CNBD1, SFRP4, STK11, LMO2, CD209, PPFIBP1, MLF1, FAT1, PAX8, NCKIPSD, NOTCH2, CDH1, NFKB2, CDC73, PDE4DIP, MED1, SMAD4, MB21D2, CBL, PICALM, BCL2, SSX1, ASPSCR1, PIK3CB, MUTYH, ARHGEF12, MAML2, AK2, PHOX2B, BCL3, TP53, RAF1, HOXA11, NFIB, RCC2, BLM, PRCC, TRIM2, RSPO3, GATA3, PHF6, BCR, MYC, EPAS1, BTK, ARID2, RDM1, SLC34A2, ROS1, MT2A, WIF1, CDKN2A, RIN2, BRD3, RHOH, MUC16, CRLF2, MYH1, SETD2, PAX7, ATR, CHD7, MECOM, BCL7A, PTPRT, FANCD2, SP8, HRAS, PDGFB, DUX4, LHFPL6, ACSL6, LARP4B, MB, RNF4, TPR, DDR2, HOXD13, RGPD3, KMT2A, MYCN, PWWP2A, ZNF429, ANK1, EML4, SDC4, ERCC4, ITK, SLC45A3, FANCE, DCTN1, ACVR1, MUC4, APOB, CLIP1, ZNF384, MUC1, POU5F1, WT1, TAF15, MPL, DEK, SP1, RAD21, VAV1, RPN1, PER1, CER1, PPP6C, HOXA13, HSP90AB1, MAP3K1, ATM, ABL1, AR, RPL10, KTN1, TOP1, MYOD1, CSF3, CD74, MNX1, ARC, CBFA2T3, MSI2, MGA, MSN, SMO, CBLB, CIITA, POT1, SS18L1, NFATC2, NUP214, SPECC1, ABI1, DCAF12, YOD1, ACKR3, CASP8, PPARG, MAP2, CCR4, AFF4, LCK, ZCCHC8, ELF3, POU2AF1, TBXT, DDX1, FCRL4, RANBP2, P2RY8, HIC2, PTPRK, TPM3, ATP1A1, FAT3, CDH11, TRIM3, ID3, RALGDS, NRG1, BRCA1, ID1, DNAJB1, GNAS, PBRM1, TENT5C, NTRK1, CHD2, SDHB, ERCC5, HLA-A, CA4, FOXO3, H3C2, MYB, PAFAH1B2, CDH17, PMS2, A1CF, SGK1, ZMYM3, KLK2, LSM14A, TAF1, NF2, DROSHA, ZNF479, TCF7L2, NTRK3, FANCA, PAX5, OXR1, ARNT, AXIN1, LCP1, ELL, BCL6, BCOR, FBL, CUX1, STAG2, FOXO1, CSF3R, PRDM16, WAS, ABL2, NCOR2, SYK, PTPRB, ATIC, NOTCH1, TERT, CR1, NIN, BCL11A, RAN, COL2A1, DCAF12L2, SDHC, TAL2, DRG1, IDH1, TNN, KDM6A, IK, CHST11, FBLN2, DAXX, SMAD2, IRF4, MAF, SMARCA4, KDM5C, FST, MYH11, AFDN, ZNF19, STAT3, HMGA2, EED, TNFRSF14, RD3, TF, NF1, ETV5, TNF, CHEK2, NCOR1, ISX, TCF7, MYCL, WNK2, MN1, LZTR1, TCP1, PPP2R1A, REL, H3-3B, SIRPA, PCBP1, GNAQ, IL21R, NFE2L2, PLCG1, F7, ZNF331, MDM2, PRDM2, HSP90AA1, RHO, PCM1, FOXO4, ID2, CD79B, MAPK1, USP8, CD27, ZNF2, PTK6, YWHAE, CDKN1A, APOBEC3B, SUZ12, ZBTB1, SRGAP3, MLLT6, SRC, AFF3, KDM5A, EGF, FLT3, IL7R, BUB1, RUNX1, TNFRSF17, PABPC1, MTOR, KIAA1549, S100A7, NKX2-1, ALB, HIP1, NR4A3, MAX, FAS, TRRAP, ZBTB16, MAP2K4, SI, IL6, GATA2, GMPS, CYLD, ETNK1, ARHGEF1, ECT2, DDX5, WWP2, PDCD1LG2, JUN, GAS7, BCL2L1, PDGFRB, FAT4, MET, DNMT3A, TBX3, RPL5, PTPRC, STIL, ALK, CTNND2, CARD11, USP6, ETV1, ERG, AXIN2, CRTC1, NUTM1, NACA, HMGA1, SF1, KAT6B, GRIN2A, NBN, MYO5A, CSF1, KRAS, RMI2, ZNRF3, CXCR4, TFRC, SEPTIN6, MDM4, HOXC11, TET1, COL1A1, TFEB, ZNF521, SOCS1, FGFR1, KIT, CHST1, TPM4, FGFR2, PRPF40B, EZH2
Column: 41525_2021_229_MOESM2_ESM.xlsx-Supplementary_Data_1c-Unnamed_15
Caption: Table **1**  Supplementary Data 1

Paper: PMC8361094 (part 3 of 21)
